Paper: PMC6390625
Source: Rummagene, which extracts columns of genes from supplementary tables. Genes are given as human symbols even where the study used another organism, and not in the table's order.

Column: 41927_2018_Article_40.nxml--Cytokine_chemokine
Caption: stimulated with both TGFβ, TNFα, and IFNγ with or without PFD. A total of **1**  Effect of PFD on the secretion of cytokines and chemokines from SpA FLSsIGFBP-3MCP-3YKL-40IL-8MIGMCP-1Serpin E1IL-6IP-10RANTESTrombospondin-1ICAM-1
Genes (5): CCL5, CXCL10, CXCL9, ICAM1, IL6
